Paper: PMC9241446 (part 19 of 50)
Source: Rummagene, which extracts columns of genes from supplementary tables. Genes are given as human symbols even where the study used another organism, and not in the table's order.

Column: DataSheet_1.xlsx-Supplementary_file_1-Unnamed_41
Caption: R-packages limma (28) and clusterProfiler (29) respectively. The gene set libraries for GSEA ( **Supplementary File 1**)  Gene set library for GSEA  Click here for additional data file
Genes (1087): CREBBP, SULF1, IL10, ADAM17, PDGFC, VIL1, TPM2, FLT3LG, BCAS3, ABCB11, ERCC4, RAB27A, PLPP1, GNGT1, NUP85, SORL1, SFRP1, UBC, DACT1, CFP, HHLA2, TUBG1, PNPLA1, ACVRL1, ADIG, NLRP1, TMEM125, F2, GNPAT, MUC1, BBC3, ELOVL3, ITGB3, RAPGEFL1, MGAT4C, SOCS4, SSH2, RB1, ZNF205, LSM2, OTOA, ADGRB1, OCSTAMP, PLCE1, F2R, CACNB3, NUP155, CNST, TIPE3, NUP62, KPNB1, COPZ2, AKR1C4, MAN2C1, DRD3, PROCR, SLK, NMT2, GADD45B, PPP3CC, TNK2, KIF5B, SELE, MAPK3, EIF4G1, PSMB11, PSMA2, INO80, CERS3, SDC2, DHX35, ATP1A2, LRRIQ1, NUP88, DLG5, TSKU, CTR9, CLP1, NKX3-1, TAOK2, FGA, TAF1B, PSMB10, MDH1, CEP78, DCP2, F2RL3, CAPRIN1, PARP1, CCL18, TUBG2, PAK3, APOL1, PROK2, C5AR2, HSF1, RBPJ, HES5, OR2A7, RPLP0, DYNC2LI1, ANPEP, MBD5, IFI16, PAK5, KLF10, CDKN2D, GABARAPL2, ACP4, EYA1, SHH, ZBTB7A, SRC, STAT3, VCX, JAK1, TNFAIP8, RPL19, PAK1, SNRPD3, PHGDH, EIF2B2, SERPING1, LONRF2, SF3B1, SLC7A1, JKAMP, PARP9, SYP, NMUR1, PDCD6, DVL3, NDUFV1, XRCC5, ISG15, BIRC5, ADCY6, IRAK3, AKR1C3, TOPBP1, CBFB, FANCI, MYO5B, NRAS, WNT3, PLA2G4C, TRIM32, AGER, ACP5, GHRH, FZD8, CALCR, NGF, TIMM9, XPO1, PPP1R1B, LAMP2, MECOM, RIPK1, HNRNPH1, IL36RN, NPM1, PIAS1, MDFIC, SEMA3E, NR1D1, FAM3D, MRPS27, GRIA2, HES1, VTI1B, CTSC, NUDT16, RPL3L, TRIM28, CD40LG, TCF3, CAMK1D, VPS18, BAZ1A, ALOX5, ANK3, DCK, SLC22A12, P2RY8, FNIP1, SKOR1, PRKDC, C5AR1, TCF7, DACT2, DEFB114, CALCA, TMEM8B, CDC42, STRA6, CLMP, TAS2R1, KCNMB3, NLRC3, WDR55, KIF5C, DOCK5, FAM111A, HELB, PSMD1, NR4A2, ACSF3, CDK5RAP3, ARHGEF18, ST8SIA6, UTRN, SAPCD2, DACH1, CISH, CCDC88B, BTK, PPM1A, PSRC1, KCNMB4, ELK1, STAT5A, FGF23, SASH1, TIMP1, NOCT, LBP, DLX5, ERBB4, PPP6R3, RAB39A, PGA4, TPPP, NLRP3, DCLRE1A, STING1, PABPN1, LPL, PRKCQ, CA9, METTL3, MYH14, UBASH3B, ST3GAL1, FZD5, ABCB6, SVIP, SNX6, MAP2K4, CAT, TGFBR1, HYOU1, HSD17B4, NELFB, GNG5, PYCARD, PLK5, GPR32, UBA52, POLN, NLRP8, BCAN, HNF1B, MYLK, FLRT1, PPBP, TNFRSF8, DHX58, RPS26, GBP1, SUZ12, EXOSC2, FZD6, IKZF4, ANKRD1, MUC17, CYP27A1, ZNF148, PPARGC1A, ATP2B3, PTGDR, IL12RB1, TEN1, CSNK1D, DUSP4, THAP1, SUPV3L1, RACGAP1, E2F1, MVB12A, GRWD1, AASDHPPT, RPS3, CPA4, PHLDA3, MARK2, TST, ANGPTL8, NR0B2, BRCA1, SUDS3, ZRANB1, CDC27, VPS33B, MINK1, ENGASE, RPL10, WNT10A, SRPX2, SPOCK2, FGG, TAF1D, TAF9B, LPAR3, SOCS7, TOMM40, EIF4G2, INSM1, RXFP3, FARS2, SSX2IP, TRIM72, SLC27A4, ADCY8, PDPK1, SLX4, TRAPPC4, TRIM35, CSNK2A2, CCN2, CLRN1, TPM1, PSMD5, SNCA, RNF144B, MGST3, NDNF, ARF6, CNTFR, RPS27A, STK25, GNB2, IGF1R, HSPG2, ZNF493, TAB1, NLGN4Y, LSM11, XBP1, STK39, DBNL, UBE2E1, NPHP3, OXSR1, VPS13C, XRCC3, ADAR, GPER1, H2AC11, ARHGEF16, GNG4, AKT1, CYP1B1, AKT2, SLC30A8, IRS1, HADHB, H2BC21, PDE2A, KLK13, LCE2C, PSEN2, RBM7, PDCD10, STK38, SRGAP2, SGPL1, SOX2, DYRK2, CFH, ALDH1A3, OVOL2, BMAL1, ABL1, INPP5F, PSMA4, GHR, ECSCR, TNFRSF10B, PHACTR1, CLSTN2, PLSCR1, S100A10, GDF2, PSMD6, ATOH1, HGS, LSP1, CD109, TRMT13, DDRGK1, THPO, MIF, COX6C, PNPLA2, LAMB3, CEP76, ERCC1, FZD3, CDH24, OPN1LW, PYROXD1, GATA3, ADCY7, ARHGEF12, CHMP1A, HLA-B, SOX4, PSMA6, CCL23, CCL13, ITGB1, GABRD, EHD1, PLK4, NPFFR2, TAS2R4, SMAD2, SCN5A, TRAK1, MRPL22, TRAT1, KRT36, PPP2CA, AOX1, HIF1AN, FZD10, SH3BGR, MRPS2, CSF3, ESR1, IL13, SMAD4, CEP68, JAM2, ROPN1L, IL12B, SERPINF1, FGD3, TRA2B, SMTN, INHBB, FCMR, LEPR, ANKH, CFAP61, TBC1D3L, IGFBP4, PNOC, CYP2C19, KLHDC8A, TNNC2, TUBB, FGF9, FBXO43, APOBEC3F, GABARAPL1, ABLIM3, BTRC, PMEPA1, CFB, PLPP6, SYT7, PFKFB1, PRKCZ, CHRD, CYP27B1, HDHD5, PLK3, NUDT16L1, FXN, PCK1, ITPA, AAAS, RBBP8, POLR2D, CPNE3, CDC23, FBXL20, SUFU, TP53AIP1, RILP, TECTB, PRKD1, NXT1, LRRK2, EMC6, MEF2C, MYOC, CLDN5, GZMB, CD80, BCO2, ITPR1, SRGAP2C, ASPH, PIN1, RRP36, TMEM132D, SLC11A1, NSF, ATP6V0E2, PPARA, PLA2G4D, AZIN2, OSBPL5, PLEKHG2, HMGCS2, FGF13, PAG1, PCNT, ATXN2, PRKACA, BID, PDE6A, LOXL2, SYT3, TM4SF20, NMRK2, MEIOB, WNT4, TDRD12, SLCO1B3, SYT2, RB1CC1, NTF3, CSNK2A1, DDX54, PIP4K2A, SNRPD1, DUSP26, MT-ND1, SIAH2, PLK2, SLC37A4, KIT, PLA2G5, STK24, COBL, CUL5, APOOL, SLC26A2, DHFR, GPAT2, TRIM6, IFNGR1, B3GALT5, PTK6, HLA-DPA1, CCT8, OPHN1, IRAK2, KRAS, PRKCG, RUVBL1, RASAL3, ICAM5, PSMD4, FADD, ZC3H12A, PHB1, ENO2, CYB5R2, CCL3, VAMP8, RIOK1, FHIP1B, ALG8, MDM2, CRHBP, EP300, NR1H4, EXT2, BIRC2, HCLS1, NDFIP1, CERS6, ZNF16, PTGER4, EVA1C, PDZD8, POLD4, HSD11B2, SETX, CTBP1, PPP1R8, LCE1A, IKZF3, SNX22, PIK3CG, TSPAN17, SCN1A, TAS1R3, MYOM1, WNT7B, MDC1, DENND5A, FXR2, CDH3, ST3GAL2, NPR2, CA1, DMTN, ANKRD6, ANGPTL3, NR1I2, PCID2, CDH13, RPS21, UBQLN4, CCL24, COX4I1, GPLD1, PRKCD, RAB6C, RPL30, PTBP3, PER2, BEND2, MAP2K1, SAMD14, OR10D3, VPS37B, CYP21A2, TRAF5, ARHGAP10, CYP2E1, RNF168, SERPINE1, ACP6, KCNH2, SKOR2, ZDHHC20, TNP2, RHOH, PSMD3, SLC16A11, PDE8A, AMIGO2, FGFR1, TREML4, FBXL15, TXNDC12, SIPA1L1, GEM, LMTK2, GLMN, STX12, SLC24A2, PRKCB, DHX9, NUMA1, FZD4, SLC30A9, DOCK10, RCC2, PIP5K1B, ARHGEF19, DRD4, ZNF580, B2M, MAP2K2, CYP11A1, CCL21, ATP5IF1, VAMP3, CHP2, SNRPD2, MME, TUBB4A, RPS5, DAXX, IGF2, RNF115, ADPRHL1, AMER1, KLK7, CARNMT1, MRPL57, CARD9, ADIPOQ, SLC22A3, EPGN, RBBP6, LATS2, ENPP1, HK2, COL5A1, GSTK1, SLC4A7, ACADM, UQCR10, MT-ND5, SERPINB2, CCDC88A, GBP5, NOD2, BNIP3L, NTM, DDX46, MICALL2, DOC2B, KCNMA1, PITPNM3, SLC12A9, KLF15, ARRB2, FTSJ1, PDGFB, SRM, HSD17B8, MT2A, PSME1, JUND, MTOR, POLR1F, NR0B1, MAP3K5, ZDHHC18, RAB11B, KDM2B, ZNF703, TNNT1, SLC25A48, PTK2, MYO5A, C1QTNF3, ARL6IP5, STMN1, FCER1G, TRPC6, STX4, ST3GAL3, MOV10, APOE, ADAT2, PLPP4, PLA2G4F, HBEGF, CASP3, AP1S3, CSRP3, SPRTN, CCL11, TSPYL2, ABCD1, CDC26, ALDH3A1, COX8C, NEDD4L, RACK1, FARSA, CDC45, AURKA, PF4V1, HADHA, NDFIP2, PKHD1, IFI44, EGR3, PRKCI, VAMP2, ASAP1, CRKL, DHX38, RAD51, ZFPM2, ANK1, TNNI1, EGFR, FZD2, VPS37D, CASP8, INS-IGF2, MRPL32, TGS1, RASGEF1B, NODAL, CHORDC1, PHB2, CREB3L3, FOXO1, CD86, PPP4R2, GPR183, FRMD6, WNT3A, GATA4, ACSS1, SLAMF6, ZMYM5, POU5F1, PTK2B, KCNK17, ALDH1A1, HAUS5, DRD2, TIRAP, HLA-A, OR2J1, ALG3, PREP, ESRRB, TRAF4, DIAPH1, CYP51A1, HCN1, TWIST1, GPN3, RAB3C, TNR, MAGEA3, MC1R, RAC1, HMOX2, SPTLC2, RRP1B, SLC18A1, FXYD3, KLF6, PCLAF, ADRB1, POLR2H, SLC38A11, RRM2, WIF1, LCE1C, LRSAM1, RADIL, LGI1, MACROH2A1, PTGIR, PSMD2, IGF1, NDUFB2, CBFA2T2, CCND1, ABCA4, CCNL2, SRPK1, HNF4A, ADCY2, CUL3, KCNJ4, COQ10A, RAG2, EIF2S1, PSME3, CRY2, POM121, FASN, ING4, ZFP36, GOLGA2, TERT, PDK2, DAPK1, ME1, PLPP3, ST3GAL6, PPIP5K2, PRNP, KLC4, ERBB2, ADRA1B, ECT2, PLA2G4A, TNPO1, UBE2L6, MPHOSPH10, HES6, GTF2E1, UPK2, SLIT2, FGFR2, BBS10, TRAF1, BCL10, NCSTN, VDAC1, TNF, MAP3K12, ADH1A, MCOLN2, RAB27B, TPR, IL22RA1, CASQ1, CEP63, RBBP4, RNF152, PSMD8, TRAPPC2L, PRKCA, CCR7, CDS2, GPAM, HLA-C, DAB2IP, BARD1, SYNDIG1, PIK3R1, SLC6A13, TRAF6, CALML3, PPT1, GATA6, SYNJ2, SNX25, CASC3, RNF111, HLA-DRB5, SEC14L3, ZSCAN10, NRCAM, HSD11B1, SLC26A11, LRRC4B, RBBP7, SLC35C1, HMOX1, MYH10, RIT2, PIP4K2C, GUSB, VPS11, TNFRSF10C, ALDH9A1, ATP6V0A4, PID1, EDEM1, REST, EIF2A, NR1D2, NFKB1, NR2F2, ATP6V1B1, CREB3L4, MLXIPL, PRKCE, E2F3, ADCY9, NUP153, NLRP2, ATG7, PCK2, SMAD3, CLASP1, KLF13, DCN, CREB3, IL12A, POLD2, SCARB1, PLA2G7, GCLM, STX3, VPS13A, ACTB, COX8A, SMPD4, NDST2, NOTCH1, GRPEL2, CYP2A6, TRIM21, PBX4, FZD1, PITPNB, PHKA1, SGMS1, RAB11FIP1, TBK1, PRCP, CRIPTO, RPL15, ARNT2, E2F2, CCDC88C, PICALM, STT3B, WFS1, S1PR1, TNFSF13, ZAP70, MLYCD, HSP90B1, SCN1B, GRB2, GNG10, POLR1C, PAXIP1, PPP1R17, CD226, SRSF2, AGTPBP1, RPL41, EFTUD2, IARS1, NDUFB3, PGAM1, HYAL1, FZD9, JAM3, GATA1, ACAD9, EDN1, BPGM, FZR1, NKX2-5, CDH23, TIMM10B, RPL17, WLS, UBB, GPM6B, PPIAL4E, MYC, SPTBN1, SERPINF2, RHOF, RCL1, NTRK2, LHPP, ITGB2, KDR, HGF, RIPK3, SH3BP4, PYM1, SEC14L2, LDLRAP1, EZR, CUL1, INPP5K, RAD50, MPEG1, PTP4A1, SMPD2, DUSP10, ARFIP1, SASH3, CTSL, ATRIP, CAP1, ATP6V0C, ATP6AP2, ATP6V1B2, INTS1, CBFA2T3, CDH5, OSTN, CYP2D6, DYNLT2B, PARD6B, LYN, SYK, LIM2, TIA1, POM121C, CLPX, PSME2, ATP6V1E2, ELANE, CLIC1, PALM2AKAP2, DHX36, GADD45A, FGB, ATF6, CDH12, TRAF3, IPO8, STK38L, ACLY, IGSF22, CASP5

Column: DataSheet_1.xlsx-Supplementary_file_1-Unnamed_42
Caption: R-packages limma (28) and clusterProfiler (29) respectively. The gene set libraries for GSEA ( **Supplementary File 1**)  Gene set library for GSEA  Click here for additional data file
Genes (1053): NTF3, ADCY7, CASP7, ERG, FN1, EZH1, LATS2, POLR2K, POFUT3, SMAD3, PAK2, LYAR, ANK3, SOX9, TBX18, CCL17, ERBB3, RELA, MACROH2A1, RPS15A, PDGFA, AHCYL2, UNC5B, RAB20, BBS4, PSMD5, PICALM, NPM1, MMD, HTRA2, FGF23, PTK6, FBXO31, SIX4, SEMA7A, NOX1, RAPGEF2, YARS2, DLG5, PSMD6, RAB11A, PRKCA, CASC3, CFL1, INTS4, DYRK1A, NLGN4X, SOCS6, ST3GAL4, CDC42EP2, TP63, RABGAP1L, CCL3, CSF1R, ZNF496, NDEL1, DUSP22, CDK5RAP3, CPNE3, SLC11A1, ZNF385A, MAP2K1, EYA3, NOG, CDH24, CCND1, PSME3, GDF2, PDIA5, NODAL, WAPL, DDB2, TIMP4, PSMD4, BBS7, PROX1, IL23R, NDFIP2, LCE1E, BIRC2, CLN3, STK38, PLA2G4D, PCDH11X, BMP10, ATF4, EPYC, CAMKMT, TNNI3, KIF3C, FLRT3, ORC1, SMPD1, ARPC5, MMP26, HES5, WIZ, LRSAM1, XRCC6, PEAK1, NOP53, KDR, PRODH, AIMP2, PNPLA2, SNX17, CUX2, MT2A, CCL4L1, KMT2A, HMGCS1, OR7C2, KCNH1, BAIAP2L2, MEF2C, IDH1, RAB27A, FGA, VASH2, TTPA, SORL1, HACD4, POLR2J, NKX2-5, HEY2, CSNK1D, MRPS6, CD2AP, DRD3, NUDT18, CTSS, SCN3B, RBBP8, GDE1, GATA3, LAMP1, YRDC, CDHR1, BAG3, PTTG1IP, MARVELD3, PPP3R1, HIF1A, VAMP7, COA8, NR1D2, ALDH2, ADAM17, CSRP3, AHR, ACTL6A, ALDH5A1, PLA2G1B, KAT8, PNPLA8, FZR1, IL11, RAB29, ARFIP2, TUBB3, HAUS4, FCER1G, FLI1, AKT1, EARS2, NCKAP1L, CASP9, SORBS3, ZMYM6, DMD, FZD7, GOLGA7B, ATP6AP1, SORT1, F2RL1, RPL13, FMOD, IMPA2, RRP36, ST3GAL6, GGPS1, GSPT1, NSF, PADI4, RACGAP1, NCF2, CXCL5, ATP2B1, CDSN, FABP3, PLK1, FGFR4, NLRP3, ECT2, NUP107, ZP4, SRP19, MBNL3, CCR1, SLC9A1, TMEM64, CSF2, ABTB2, NOS2, NLRP6, FGF16, VAPA, SERPINB3, B2M, CX3CL1, SLC22A6, JAG1, TAS1R2, SETX, CLIP3, CTBP1, B4GALNT1, RIPK1, E2F2, RAE1, RPS27A, ORMDL3, ACKR5, STAT6, PSMA6, SAP30BP, NFKB2, NFE2, SMG5, CDKN1B, XRRA1, BDH2, SNX9, CREB3, SULF2, YTHDF2, RAB39B, ST6GAL1, CASP2, ZFP36, ACP6, CCL20, ZNF16, PADI1, POLD2, CCND2, ZNF490, PHKA2, GABRG1, FZD4, NEUROD1, HELQ, CYP2S1, LIX1L, POLD3, F2R, CARD9, TXN, METTL3, APEX1, PSMD2, IFIT1, HCLS1, HNMT, C4A, VNN1, RCHY1, HGF, HLA-B, ZC3H12A, SORBS1, ANXA13, AFG1L, OXTR, CCL4, IMMP1L, CREBBP, IGBP1, NR2F6, AGXT2, CR2, MRPL27, FTSJ1, LYPD2, NOX4, ATP1A1, CACNG7, CARD10, AMIGO3, APOC3, CCDC88A, ERBB2, MT-ND4, TWIST1, SYT2, PLIN5, ZNF207, PRKACA, SKIC2, SOCS3, MYC, HMOX1, RPL14, ARL6, ACER2, CDC73, MAP3K5, AP3M1, CHUK, RPS6KB1, MAFB, SLC16A12, DDX6, PRKCD, PCK1, FKBP1A, MDM2, ERCC4, DUSP1, SF3B2, ANK2, FZD6, PPT1, PLPP4, HES1, HARS1, ADRA2A, THEM4, STX4, LDLR, CRY1, SAT1, FLT1, SLC30A7, CDH5, PARD3, ARID1A, HPRT1, FAM89B, ESRRG, GADD45GIP1, LATS1, ATP6V0B, GNG2, GABRR1, C3, IRAK3, KLC3, CCT7, MEIOB, NDC80, CORO1B, NDFIP1, PDGFD, HKDC1, PSMA3, POLR1D, TNFRSF10B, ICE1, RPS3, BTRC, AP2A1, PRKD1, HOXB2, ESR2, FLRT2, FAM3C, CARD18, PIEZO2, SLC12A8, RNF115, BAAT, PPCDC, SPOP, SLC38A7, PSMD3, ST3GAL2, MAVS, TPM1, ZNF268, PIK3AP1, PCBP2, MAP3K7, PDX1, TAS2R3, COL6A3, POPDC1, FZD3, MAGEA2, PMVK, IVD, CD109, GPATCH1, NLRP2, SV2A, COL5A2, RRM1, CXADR, SMPD2, ZNF580, IFI16, TBL1X, FBN1, PRKCG, NELFE, BMPR2, CPT1B, CDH10, CCDC125, TAF9B, TXNL4B, PDGFB, ERCC1, TIMP2, LCE1A, KPNB1, GABARAPL2, EZR, NGF, NR4A3, RPL19, CLIP1, MCRIP1, SH2B2, CDKN2B, CMKLR2, ST3GAL1, MCL1, ARG2, SMAD2, PLA2G4A, NR1I2, XBP1, ADCY2, PIAS3, SOCS5, ACAA1, NCF1, DVL3, CDC34, CCL2, AGR2, GRAP2, KLF4, CYP19A1, TBX1, FOLR2, SYAP1, ANO6, SLIT3, GNRHR, PARP14, PSAPL1, TOMM40, IGFLR1, EIF6, ITM2C, AMACR, PDPN, SNCA, FGR, GDF5, RASGEF1A, MOAP1, SLC8B1, PRKCI, GCN1, CTTN, STUB1, GADD45A, LSM10, ALDH3A2, PARK7, GRWD1, NUP88, PSME4, CFTR, TRAF6, ZNF346, FXYD2, SLC6A1, ARPP19, CDC42, SLC6A12, GML, PLPP2, JTB, GRIA4, ADCY8, IRAK1, MAN1B1, IPO13, SOX10, CHST15, GABRR3, TRIM32, TIA1, FLOT2, NDUFB1, ANGPTL3, LYST, FRMD5, SCUBE3, DDX1, GPER1, PDPK1, DPYSL3, FGFR2, MYLK, SDC4, LCE3A, ST3GAL3, EIF4A2, SH3BP1, DOLK, APCDD1, PRKCZ, MGST1, IGFBP2, LEMD2, NOTCH3, ADCY6, CEP290, CUBN, EPHB1, RB1CC1, LMAN1L, TCOF1, LPAR1, RAB5A, SACK1B, ITGB7, AP2S1, OPCML, FGF2, TRAF1, KDF1, OR5P3, ARSB, PTGFR, PAK1, KDELR3, TBCE, AMELX, RBBP6, PKHD1, SLC22A2, CDC23, POLE, CSNK1E, ESR1, UBB, RPL32, RPS27, WLS, FGF10, DYNC1H1, BCL9L, MZT1, IGF1, APOBEC3G, MYOC, LSM1, SERPINF2, SACM1L, SLITRK1, LGMN, ITGAV, INHBB, CSNK2A2, NMD3, ADSS2, LLGL2, APOB, DPP4, PIP5K1C, CCL15, STX6, SLC39A5, BCAS3, PLSCR1, SLC16A10, OIP5, MTOR, TNFRSF9, TRAF3, SF3B1, SMPD3, PIK3R1, ATP5F1E, EIF2B2, DDB1, CARNS1, NUP62, CUL3, HRH2, MMADHC, CNNM2, TBC1D16, GPAM, TBC1D4, XRCC3, SERAC1, NKX2-6, RCC1, ZNF335, HNF1A, CCL24, BMAL1, WNT3A, TAB2, NMUR1, SLA2, NFYA, ZNF703, CIRBP, TNFSF14, CALML4, SLC30A3, ERCC8, GATA4, PLPP1, CHEK2, KAT7, GPN2, PSMD1, PLK2, BBS5, GRIA3, TACSTD2, PRKCB, AKT2, CA9, TRAPPC4, TMEM151A, TOM1, PRORP, SIGMAR1, NUP85, E2F3, FYB2, TFRC, PBRM1, ANO10, DAPK3, TNNT1, NUP155, CDC42EP5, CLSTN3, CDH2, STAC, SLC2A1, BIRC3, RSPH9, RBP1, GBP5, MAP2K5, RGCC, NFKB1, PTK2, NUP43, DHX36, HLA-G, PREX1, WRNIP1, CHID1, RPL17, NEK11, ABCA1, KRT35, CDKN2A, ZNF326, MYOM2, ACAA2, PLA2G4C, DVL1, MT-ATP8, CEP192, SLC36A2, RALGDS, PNN, SOX3, ALOX5, LCE2D, AKR1C3, RAB11FIP2, SPTLC2, KIT, SYNJ2BP, PCYT1B, NPPA, RPL35A, SLC36A4, MBD4, NRAS, FNIP2, STAT5B, RIPPLY1, MUCL1, EXOSC4, IRS2, RNF126, SMC4, CAPRIN2, CTSZ, PCID2, PPP1R26, INPP5F, PRNP, CCL23, GFER, AP4B1, F11R, RHOF, TNFRSF1A, ADORA3, RPL39L, TTBK1, KCNN1, TRAIP, STAT1, PLEKHJ1, PLCE1, NUP35, ITGB3, HAS3, SLC25A47, PURA, AAAS, RFWD3, ATP8B1, FSD1, NGFR, KIFAP3, IL10RA, NDST1, DND1, TNNT2, NEK2, CHAD, UBA52, VPS16, GPAT4, VPS26B, EHD3, MAGOH, PAK3, WNT1, ABL1, LDLRAD4, AHSG, NSD1, MAPK1, DDI2, POLH, MCCC1, CDH17, INHBA, PLCB2, NKTR, GALNT18, ZC3H7A, GTF2H5, RAB14, LIPC, PIAS1, MT-ND6, WFS1, UBASH3A, BMPR1A, CKB, SYT1, SERPINE1, F2, PLA2G3, STAM, PTTG1, ADAMTS3, STK25, CYBA, EP300, MGARP, DENND5A, APOL2, USP47, PDGFC, DEFB114, TNNT3, ARFGAP3, FIGNL1, LGALS3, SERPINH1, NTNG2, PTH, RXFP4, ARRB1, STOX1, P2RX7, PPP1R8, PDCD10, PLD1, EPHA10, ATP9B, NSMCE3, DOP1B, TBCCD1, MAP3K8, RALGAPA1, ITGB6, PABPN1, TSPYL2, ASXL1, PGAM2, FARP1, DEPTOR, GHSR, PSMB1, TRPC4, SUMO1, VTI1A, DRD5, BCL10, POLR2I, CASK, MYH13, IL12B, NOTCH2, TRAF2, TBK1, PARP10, GRID1, PLA2G4F, CD79B, SMAD7, CYSLTR2, PBX1, FGB, CHORDC1, BIN1, HNRNPA1, PSPH, DLG1, PGK1, TPST2, PSMA7, CD36, RPS20, RFFL, CDH13, TRAF4, ALOX15B, SGTA, EFNB2, LGALS1, AP2M1, FZD2, AQP1, ATP13A1, TPR, PAXIP1, CLN5, H3C15, WHRN, LUC7L, BCAT1, PLAUR, TNFSF13B, ZNF143, BABAM2, RPS10, AGAP4, SLC12A7, GTF2E2, LPCAT4, GRB7, PSMA5, APOE, KIAA0319, ADH7, LRPPRC, NGLY1, FZD5, UNC119, CSNK2A1, HERC2, KCNMA1, EXOSC3, CRIPTO, RPL41, DPF1, SCN2A, PRKD2, EHHADH, TRIM27, NTRK3, BICD1, GRPEL1, UQCRHL, CAMK2D, RHOH, SAMD14, C4B, DUSP21, CDH11, SNF8, PRKD3, CDS1, RSPO3, MEPCE, DYNC2LI1, SLC27A6, ARHGEF18, NUSAP1, FOXO3, SPTBN1, HOXB4, CLEC6A, CTPS2, CHP2, SREBF1, ATP5F1B, PLA2G4E, GRIA1, ARHGAP35, PTK2B, WDR12, COA5, CYBB, UGCG, PLA2G7, FASLG, UQCR10, MYL12A, TLK2, B3GNT7, WIPF1, EXT1, TMSB4X, ATG5, RACK1, VTN, SRPK2, TNFRSF10A, DHX38, ACADL, GCGR, NLRP5, BGN, FARSB, KIF1B, PRKCQ, NMRK1, PSMD8, OR5T1, ACLY, ACVRL1, PRKACB, BBS10, UBQLN1, MICU1, PMM1, GHRL, CKAP5, MAN2A1, SFRP1, CREB3L2, LRRTM3, SHOC2, IKZF5, MAGEA1, PARP1, ADNP2, CTSK, EGR1, ATG3, PUM3, LDLRAP1, TSLP, ADAMTS18, AP1S2, IPCEF1, RGPD4, ITCH, PRKDC, PPFIA2, E2F6, MAP2K2, CLP1, UBA2, FLT3LG, HNRNPDL, SYT12, ATP2B2, ACP3, ARRDC1, ADAM10, PERP, NCF4, RAB11B, RIGI, MINK1, IL12A, THY1, NKX3-1, INSR, LONP1, IGF2, CLSPN, PIBF1, SYNJ2, ARHGEF17, NMT2, SKOR2, RRP8, EGLN1, TAS2R4, BHLHA15, IFNGR2, NDUFA9, NUMA1, FABP1, ABCA2, NR1D1, HOXD3, RANBP1, VCPKMT, HLA-DPB1, CTNNB1, ADIPOQ, PID1, SCEL, LYPD8, H2AC4, FGG, GADD45G, SYNJ1, CTLA4, CD14, RNF10, PLA2G4B, CDKN1A, ALG3, RSRC1, FFAR2, RPS29, INPP5K, FXR1, RUVBL2, HYAL2, GREM1, TRAPPC12, TNFRSF11A, MRPL30

Column: DataSheet_1.xlsx-Supplementary_file_1-Unnamed_43
Caption: R-packages limma (28) and clusterProfiler (29) respectively. The gene set libraries for GSEA ( **Supplementary File 1**)  Gene set library for GSEA  Click here for additional data file
Genes (1020): BAG4, TRAF2, NMT1, TPR, SOCS6, PLPP5, STAT3, UTS2R, RGS22, SORBS1, NR4A2, GCLM, PYM1, RIOK3, ACER1, BCL10, TNNI3, HACD3, UBE2L3, ANK2, CREB5, CASP1, IKZF1, RPS28, PCF11, PCDH18, H2BC9, RELT, SPART, ITPR2, KLHL40, TNNT2, PROX1, SHKBP1, CREB3L3, AFMID, NOTCH4, TYRO3, CCNL1, S100A12, PDX1, PLCZ1, MYO5A, APOL1, ADCY6, PLA2G4F, TSPYL5, MARK2, GATA3, VTA1, TMEM278, LONRF3, POLR2L, JUP, PITX2, BTRC, RACGAP1, NET1, LMTK3, POLD3, LRRC70, TERF1, LTF, CEP78, CYB5R4, PTK6, MCCC2, ACER2, NR1I3, ABL1, H3C1, RAC1, EXT2, LYPD3, EIF4E, TUBG1, PSMB10, GDF5, METTL2B, DGKI, PVR, FLT3LG, CHST1, HDAC6, CEP135, ERLIN2, ZC4H2, TAF1A, IRAK3, ECT2, CASP3, MTOR, RPL35A, SPOCK2, ARNT, STX3, HSF2, CYP4A11, MAP3K7, E2F7, ACE2, APC2, FGF1, PSMA2, PPARG, MICALL2, SMAD2, FGF22, CPA2, INSR, CPT1B, MACROH2A1, POLR2K, NSD3, NR4A3, SLC16A8, ADH4, RPS6KB1, CYB5R1, GPLD1, ZIC1, AIMP2, CDC26, MECOM, BARD1, LSM6, IL6R, WDR59, MAP2K2, BRCC3, FNIP2, CARD8, IFNL3, TRPC6, ZKSCAN3, BIN1, EYA4, XBP1, LYAR, GOT2, BRSK1, PPP6R1, ACSBG2, PRKACB, SFTPA1, CD40LG, TTBK1, EPHX2, VTI1A, MASTL, RPL3L, RFFL, GNG3, VAMP5, ATP6V1B2, UGGT2, IFT57, FZD4, STT3B, LAMP2, SCP2, FADD, CLASP1, MYD88, NUMA1, RAD17, HLA-B, SLC25A6, SLC27A5, SAE1, POLR2D, NCKAP1L, NKD2, CARS2, B3GALT4, RAB39B, CRYAB, PSMD6, ZCCHC12, MUC19, ERCC4, ANO6, CALCRL, RAB11FIP3, CEP55, SULF1, ABCA3, SNX4, ATP13A2, FAT2, PDGFA, TAF1, CYSLTR1, PTK2B, RASGRP4, RILP, CHST9, PDPK1, APOC3, SYNDIG1, RAB3C, POR, GPC2, NUDT16, SNX3, DUSP2, IGSF10, TTBK2, P2RY6, CFTR, PSRC1, SLC12A7, SLC26A2, MINK1, RPL19, SLC2A1, GSTO2, HSPBP1, RIOX2, TUBB3, TOPORS, MUSK, UBE2D3, MAP2K1, GREM1, CCN4, DPF2, DDX54, RAD50, NDFIP2, ABCA7, EGR1, RHO, XRCC6, GPER1, RPL23A, CNKSR1, TJP1, RPS27, ATP6V1C1, C2, MT-ND3, NUP42, FARP2, TMEM65, RBBP7, MORC3, CASP8, CRIPTO, SOCS2, PPT1, COX8A, WDFY4, ITPR1, MCM3AP, FTL, NXT2, PPP2CA, NUP62, RPL14, FZD6, ABCB9, PGK2, SYT11, LTBR, FXYD7, RAD51, NUP43, TNFRSF10A, MANF, TAS1R3, APBB1, TNFRSF10D, CTPS1, STOX1, SLC11A1, CDS1, PRKCZ, RAB14, VNN1, WFS1, CREB3L2, SLC27A1, PTK2, PER2, RAB40AL, EXOSC9, PSMD4, GXYLT2, NUP155, MAP4K2, S100A10, OR6B3, TBC1D14, CEP250, MAVS, ISG15, ATP6V1E2, ATP6V1D, RALGAPA2, KCNK18, PSME4, PCNT, MEF2C, PDGFC, MRPL12, C3, POLN, PCK2, ABCA2, TPX2, CACNG8, LDLRAP1, DNPH1, ADCYAP1, VPS41, SULF2, DAG1, KCNN4, PALS1, FGF19, CEL, AHSG, ANKS1A, FZD7, CUX1, PIAS1, CSNK2A1, PLAUR, TBXAS1, FBXL7, GRB10, PAEP, CDKN2B, ABCA6, PIK3R1, PFKFB3, NTF4, NEFH, RPL15, GPATCH1, PRKCE, CSPP1, PDE8B, GLTP, EGLN2, DLD, FGFR4, PRKCD, DRD4, NR0B1, SIGMAR1, PRKCB, CREB1, ADCY8, GRB2, FZD9, SHCBP1, NCSTN, CD46, GIGYF2, NKX3-1, BIRC3, TTC8, PSMD2, LPGAT1, CD47, TSLP, RNPS1, GCNT1, PRDX2, PPARD, PCSK9, TDRD1, CD14, SMAD4, NLGN4Y, FZD5, TPPP, RPL18, ALX1, GSTT1, NFYA, MEP1B, LRRC4C, FGF18, POLR1F, PRKAR2B, CACNG7, LCE5A, CTAGE1, FYRD1, TAS1R2, ARFIP1, IL12A, KCNN2, INHA, EZR, RABIF, MMP14, TNP1, NUP35, MACF1, PLK2, SRGAP2B, PKDCC, PARD3, SMAD7, LRSAM1, A3GALT2, ABCA1, SLC18A2, PAK4, UBC, ICAM1, S100A11, BAZ2A, RIPK1, RPE65, DCN, NR2C2AP, MET, GADD45G, PRKAR2A, PLK3, CREB3, DUSP22, NDUFAF4, CEBPG, AOX1, MYOM1, DDX24, TERF2, CHEK1, IL10, NKX2-6, ICAM4, VANGL2, CACNG4, SEMA6A, DLX4, AVPR2, ANKRD1, PID1, AMER1, GNPAT, PLSCR1, KIF5C, HDAC11, RYR3, SCUBE1, ERBB2, EIF2B1, EPHB2, DPP4, SYNJ1, ALDH3B2, HRAS, EEF2, ACSM4, RHOG, NLRP4, SMAD3, CTNNB1, LYN, LDLR, UBE2E1, PLA2G15, INS, ARAF, CASP2, PCBP2, COA4, MAP2K3, CDKN2A, ADRA2A, GSPT1, FZD1, TRPM6, UBA52, DHX36, ARPC2, DOLK, TSKU, BAP1, ATCAY, CD44, CD79A, GABARAPL1, HYAL1, SRC, HSP90AA1, CRHR1, DDB2, FOS, STMN1, DRD2, GTSE1, ORC4, NDUFB2, GRB7, ELL3, TRIM21, PRC1, FZD2, BECN1, STAT5B, DERL1, ATP9A, GABARAPL2, PLAU, PMAIP1, SLC6A20, EPHA10, F2, FBXL20, DAB2IP, MOCS3, PNPLA3, CRIP1, TBX21, FMR1, DNM1L, PLCB3, KDR, TNFRSF10B, ADAT3, WNT10B, CCL11, KCNMB4, SCP2D1, LPAR2, PITPNM1, RNF11, COPZ1, STRA6, FLOT1, MEF2A, ST3GAL4, RPS27A, PDGFB, STING1, FUCA1, ALOXE3, RPLP2, ZNF502, YWHAH, POTEE, GBA2, NUP153, GPAT4, SULT1A1, SC5D, GHSR, ACAP1, BNIP3, RABL2B, RGCC, CTTN, HNF1A, CFH, RPS26, GRID2, CREB3L1, CDC42, SOX8, ARHGEF19, WDR41, TRAPPC12, NELFB, PLA2R1, RFC4, MAP2K4, POM121C, PRKCA, METTL3, CNN2, COX18, CLN3, PTGER3, FYN, SLC16A14, SMO, SACK1D, CENPE, DGKK, NSMCE1, SVBP, HLA-A, MAGOH, ELANE, RAE1, KCNQ1, RAPGEF3, PEMT, CXCL10, AQP1, KRT34, ZNF267, NEMF, PPBP, SDCBP, CD34, CCL1, PTGIS, CFL1, MIP, CTSC, POLI, TAS2R5, FLVCR1, MYC, SLC6A4, F2R, EDEM1, PCDHGC3, MOV10, PRKCG, PLAC8, ARSB, KAT5, KLF6, JUNB, ODAM, PSMA7, BEND3, RASGRP1, SMAD1, VIL1, CPT1A, MRPS9, ARFGAP1, PSMD3, EZH2, TGFBR2, GABRR2, APOE, BPIFA1, USF1, TAB3, RPA4, RIGI, TRIM6, BCL2L11, LCE2C, ADGRA2, TAS2R3, PSMA6, DIAPH1, HES1, SPI1, FDFT1, TDP2, WLS, PLK1, PYGO2, BBS4, MCOLN3, ST6GAL1, XCL1, HRNR, IL1RAPL1, SYK, EPRS1, THBS1, INHBB, SLC36A1, PSMD8, DDX17, IFNGR1, TAF11, SAT2, ADGRG1, NT5C3B, RGPD4, ACSS2, FGR, RRS1, AKT3, GP1BA, DLC1, IRAK1, TUBGCP2, KMT2D, ATG7, TRIM25, NOS3, NHEJ1, SMPD1, TP73, BBS7, BAZ1B, HLA-E, MDM2, IKBKB, AKT1, LTA4H, RPS3, PBX2, RORC, BCL2L1, H2BC12, GNB5, DLG2, CLPS, SNRPD3, FGFR3, TAF5L, GPAT3, OLFML3, KIF13B, CTLA4, SH3GL2, CYP4V2, TIMM23B, PAK1, LAMB2, ST3GAL2, SPRN, E2F4, LIAS, HIF1A, PLS1, PTHLH, BOK, CHST15, IGF2, TESMIN, CPB2, HSF1, PTGDR, METTL14, CCL22, ST3GAL1, IARS2, TFPI, VPS8, LSR, CCL19, ERBB3, MAP3K5, P2RX7, SOX9, SLC4A1, VPS37C, POLD1, RPL17, SYT6, NTRK1, VWA1, TELO2, FPR2, SLC6A11, ATF5, SERPINE1, NODAL, CARTPT, DYNC1I2, PSME1, C1QBP, PPFIA1, GRAP2, PPARGC1A, STUB1, CREBBP, MCM5, ZBTB7A, CPNE3, KIT, SYNE1, CX3CL1, HGF, FYB1, INO80, NTF3, NDC80, SYT1, CSF1, ASB11, HEY1, FAM110C, LPAR4, OSBPL9, CDH1, NECAB2, MT1HL1, CDH11, PLD4, PPIAL4G, CTSH, SEMA3A, CASK, TRIM39, GATA4, SLC6A8, GATA2, MECP2, SLC35D1, AGPS, RIPK2, C5AR1, RPH3A, CSF3R, OR5P2, CS, SLC22A1, PARK7, LRPAP1, UGT2A3, MAP3K10, ASAP3, RCC1, GJA1, SLC37A4, SPSB3, HDGF, MGST1, APOC2, NLRP3, SNW1, RTP1, BNIP3L, ARHGAP12, LATS1, NOD1, GALNT11, PAK6, KIF3B, VCL, PCYT1A, NONO, REPS2, LBP, SOX17, PRKCI, MAPK1, RPL12, ZNF580, H2AC1, ATP6V1A, ELAPOR1, XRCC3, SLC16A11, SDC2, MBD4, CEMIP, ATP6V0A4, DMD, TP53INP1, UCHL3, MRPL23, PSMD1, MYBPHL, SIAH2, TLE5, SNCA, EGFR, PLA2G4A, PLA2G4B, CCNO, ARL2, GBA1, DENR, GCLC, FHIP1B, BICD2, NEK6, SUPV3L1, COX10, MBD1, RSL24D1, MRPS28, SLC30A10, DBF4, PIK3CD, ATP5F1B, ALDH5A1, DNMT1, IL12RB2, TNFSF15, A4GALT, C1GALT1, INHBA, MCIDAS, CHST8, STS, IL12B, TAOK3, KDSR, ADRM1, FZD8, CCR2, CFL2, JAK2, HELQ, CELA2A, HTRA2, LAMA2, FGD4, MYH10, HLA-G, NDUFAF7, NLRP6, KIFAP3, EHD3, TECTA, IGFBP6, HSPG2, DAXX, ZP3, TIRAP, CCL14, PXN, SRSF10, CAMK2A, NOTCH1, HAS3, SLC36A3, OR51E2, SLC17A7, TPP1, PRKD1, TBL2, VPS37B, SLC16A10, HCN3, SYMPK, NSF, PDE4D, ECI2, NDUFA8, HAUS7, CAPRIN2, ADCY7, FGFR1, ESPNL, EVI5, AKT2, GADD45B, PHKA1, SLC6A2, ZNF622, IGFLR1, FIS1, NR2F1, CLIC3, FIG4, PRKD2, HMGB1, FTSJ3, MKNK2, WNT3A, ATP1A1, PSMA4, SALL1, DRD3, SNRPD1, EPYC, HDAC1, SREBF1, PICALM, SKOR1, CLIP3, RAB11A, PDK3, ZNF268, RAD18, RALY, ASCC3, E2F1, TCF7L2, CCL3, IGF1, BIRC2, INSM1, RHOH, NHERF2, SLC39A5, AFG1L, FNIP1, FGF10, STK26, USP47, UQCRB, MAP2K5, RPS23, NEDD4L, OR7C1, CMKLR1, DVL2, DRD1, CYP2S1, C5AR2, NHERF1, GDNF, ZNF385B, GNRHR, CORO1C, PIBF1, PAQR9, PPP1CC, RPS5, ACTB, HMOX1, MARVELD3, DPYSL2, BAZ1A, ITLN1, FIGNL1, EFNB1, SCN3B, PPT2, FLRT2, DLGAP5, MYO16, TRAPPC1, MUCL1, H3C15, BANK1, FAM43B
